Source: Rummagene, which extracts columns of genes from supplementary tables. Genes are given as human symbols even where the study used another organism, and not in the table's order.

Genes (6): GBA1, GLA, PPP1R12C, CCR5, IL2RG, IDUA
Column: cells-14-01147.nxml-Table_2-Locus

Paper: PMC12346851
